Source: Rummagene, which extracts columns of genes from supplementary tables. Genes are given as human symbols even where the study used another organism, and not in the table's order.

Genes (17): RPS20, RPS19, RPS21, RPS25, RPS15, RPS27, RPS18, RPS23, HTR1E, RPS17, RPS28, RPS24, RPS29, RPS26, FAU, RPS13, RPS16
Column: 41467_2025_59935_MOESM1_ESM.pdf-13-Unnamed_8

Paper: PMC12089370
